Source: Rummagene, which extracts columns of genes from supplementary tables. Genes are given as human symbols even where the study used another organism, and not in the table's order.

Genes (468): A2M, ACSS1, ADM, AGT, AIPL1, AKR1C3, ANKRD36C, ANXA2, APLP1, APOBEC3A, AREG, ARL4D, ASPM, ATAD5, ATP1A2, AURKB, AXIN2, BANK1, BASP1, BATF3, BCAN, BCAS1, BCL2A1, BDNF, BEX3, BMI1, BNIP3, BOC, BRAF, BRCA1, BRCA2, BRIP1, BTF3, BTG2, C1QC, C1QL1, C1R, C1S, C3, CA10, CA9, CACNA2D1, CAMK2B, CAMK4, CAV1, CAVIN1, CCL2, CCL4, CCND1, CCNI, CCR2, CCR4, CD14, CD163, CD1C, CD1D, CD1E, CD2, CD22, CD24, CD247, CD27, CD274, CD276, CD38, CD3D, CD3E, CD3G, CD44, CD52, CD79A, CD79B, CD8A, CD99, CDA, CDCA3, CDH13, CDHR1, CDKN1A, CDKN1B, CENPF, CEP131, CFAP144, CFAP157, CFAP276, CFAP70, CFB, CFL1, CFP, CHCHD10, CHCHD2, CHD7, CHI3L2, CIRBP, CKS1B, CLDN6, CLEC10A, CLEC5A, CLEC9A, CLIC3, CLSPN, CNP, CNTN4, CNTNAP2, COL16A1, COL18A1, COL1A1, COL1A2, COL3A1, COL4A1, COL4A2, COL6A1, COL9A2, COL9A3, COMMD6, COMP, CORO1B, COX4I1, COX7C, COXFA4L3, CPE, CPVL, CPXM1, CRABP2, CROCC, CSF1R, CST7, CTLA4, CTSC, CTSV, CTSW, CTXND1, CXCL1, CXCL8, CXCR4, CYBA, CYP1B1, DDX17, DDX18, DERL3, DHRS2, DIAPH3, DKK1, DNAAF1, DSP, DST, DSTN, DUSP1, DYNLL1, EGFR, ELN, ELOB, ELP4, EPN2, ERBB2, ERBB3, ERBB4, ERMN, EYA2, FABP5, FABP7, FAM107A, FANCA, FANK1, FBLN1, FBLN2, FCER1A, FCER1G, FCGR3A, FCGRT, FCN1, FGFBP2, FIBCD1, FLT3, FN1, FNDC1, FOLR2, FOXF2, FOXO3, FOXP3, FOXQ1, FPR2, FSTL5, FUT4, FYN, G0S2, GABRA5, GAP43, GAPT, GAS7, GGCX, GLDN, GLI1, GLI2, GNB3, GNG3, GOLGA8A, GPM6B, GPNMB, GPR17, GPR34, GPR37L1, GPSM1, GRIA2, GTSE1, GZMA, GZMB, GZMH, GZMK, H2AZ1, HAPLN1, HELLS, HEPN1, HES4, HES6, HIF1A, HIF3A, HINT1, HLA-DQA1, HLA-DQB1, HMGB2, HMGN2, HNRNPU, HOPX, ICAM1, IGF1, IGFBP2, IGFBP5, IGFBP7, IGSF1, IL1RN, IL32, IL6, IL7R, IMPG2, IRF8, ITGA6, ITGB4, ITSN1, JCHAIN, JUNB, KLRB1, KLRD1, KLRF1, KRT8, LAPTM5, LATS1, LAYN, LCP2, LDHA, LDOC1, LENG8, LGALS3, LGR5, LHX8, LILRB5, LRRC75A, LTB, LTBP4, LUC7L3, LY6H, LYVE1, LYZ, MAFB, MAGEA4, MAL2, MAP1B, MAPK3, MARCKS, MARCKSL1, MCM2, MDM2, MDM4, MELK, MEOX2, MERTK, METRN, MFAP2, MGLL, MGP, MKI67, MLC1, MMACHC, MRC1, MS4A1, MS4A7, MSX1, MT1M, MT1X, MT3, MYC, MYCN, MZB1, N4BP2L2, NAMPT, NAV3, NCAM1, NCAPG, NDRG1, NDRG2, NES, NEUROD1, NFATC4, NHLH1, NKD1, NKG7, NKTR, NLGN3, NME1, NNAT, NOTUM, NOVA1, NPC2, NPM1, NRL, NRN1, NRP1, NSMF, NTM, NUSAP1, OLIG1, OLIG2, OPRD1, OTX2, P2RY12, P2RY14, PBK, PBX4, PCDH9, PCDHGB1, PCDHGB2, PCDHGB5, PCDHGC4, PCLAF, PDCD1, PDGFA, PDGFB, PDLIM3, PGK1, PGRMC1, PIEZO2, PIM2, PIMREG, PKIB, PLIN2, PLPP3, PLXNB1, PMP22, PNISR, POLQ, PPP1R14B, PRAME, PRDX1, PRF1, PROM1, PSAP, PSAT1, PTER, PTGDS, PTTG1, PYGM, RACK1, RAMP1, RARA, RARB, RARG, RARRES2, RELA, RELB, RGCC, RGS1, RHOB, RNASE1, RNF43, ROM1, RSPH1, RSPO2, RTN1, S100A11, S100A12, S100A4, S100A6, S100A8, S100A9, S100P, SELENOP, SERF2, SERINC5, SERPINA3, SERPINE1, SFPQ, SFRP1, SFRP2, SGK1, SIRT2, SIX3, SLC1A3, SLC2A5, SLC34A2, SLC47A2, SLC6A13, SLCO2B1, SNX3, SOD2, SON, SOX10, SOX2, SPARCL1, SPMIP6, SPON2, STAB1, STAT3, STMN1, STMN2, STMN4, SULF1, SUMO2, SYNC, SYNDIG1, SYNE1, TAL1, TCL1A, TEAD2, TF, TGFA, TGFBI, TIGIT, TIMP1, TK1, TMEM119, TMIGD3, TNFRSF13C, TNFRSF18, TNR, TOP2A, TP53, TPI1, TPX2, TREM1, TREM2, TSC22D1, TUBB2B, TUBB4A, TXNDC5, TXNIP, TYMS, UBA52, UBE2C, UCK2, UGP2, UNC119, UQCRB, VAMP2, VCAN, VIPR2, VSIG4, VWF, WLS, WSB1, XAB2, XCL2, XPO1, XRCC2, YAP1, YBX1, ZGRF1, ZNF852, ZNRF3
Column: 401_2026_3098_MOESM1_ESM.xlsx-RNXDUF_hBrain_480g_gene_list_fi-Gene

Genes (468): A2M, ACSS1, ADM, AGT, AIPL1, AKR1C3, ANKRD36C, ANXA2, APLP1, APOBEC3A, AREG, ARL4D, ASPM, ATAD5, ATP1A2, AURKB, AXIN2, BANK1, BASP1, BATF3, BCAN, BCAS1, BCL2A1, BDNF, BEX3, BMI1, BNIP3, BOC, BRAF, BRCA1, BRCA2, BRIP1, BTF3, BTG2, C1QC, C1QL1, C1R, C1S, C3, CA10, CA9, CACNA2D1, CAMK2B, CAMK4, CAV1, CAVIN1, CCL2, CCL4, CCND1, CCNI, CCR2, CCR4, CD14, CD163, CD1C, CD1D, CD1E, CD2, CD22, CD24, CD247, CD27, CD274, CD276, CD38, CD3D, CD3E, CD3G, CD44, CD52, CD79A, CD79B, CD8A, CD99, CDA, CDCA3, CDH13, CDHR1, CDKN1A, CDKN1B, CENPF, CEP131, CFAP144, CFAP157, CFAP276, CFAP70, CFB, CFL1, CFP, CHCHD10, CHCHD2, CHD7, CHI3L2, CIRBP, CKS1B, CLDN6, CLEC10A, CLEC5A, CLEC9A, CLIC3, CLSPN, CNP, CNTN4, CNTNAP2, COL16A1, COL18A1, COL1A1, COL1A2, COL3A1, COL4A1, COL4A2, COL6A1, COL9A2, COL9A3, COMMD6, COMP, CORO1B, COX4I1, COX7C, COXFA4L3, CPE, CPVL, CPXM1, CRABP2, CROCC, CSF1R, CST7, CTLA4, CTSC, CTSV, CTSW, CTXND1, CXCL1, CXCL8, CXCR4, CYBA, CYP1B1, DDX17, DDX18, DERL3, DHRS2, DIAPH3, DKK1, DNAAF1, DSP, DST, DSTN, DUSP1, DYNLL1, EGFR, ELN, ELOB, ELP4, EPN2, ERBB2, ERBB3, ERBB4, ERMN, EYA2, FABP5, FABP7, FAM107A, FANCA, FANK1, FBLN1, FBLN2, FCER1A, FCER1G, FCGR3A, FCGRT, FCN1, FGFBP2, FIBCD1, FLT3, FN1, FNDC1, FOLR2, FOXF2, FOXO3, FOXP3, FOXQ1, FPR2, FSTL5, FUT4, FYN, G0S2, GABRA5, GAP43, GAPT, GAS7, GGCX, GLDN, GLI1, GLI2, GNB3, GNG3, GOLGA8A, GPM6B, GPNMB, GPR17, GPR34, GPR37L1, GPSM1, GRIA2, GTSE1, GZMA, GZMB, GZMH, GZMK, H2AZ1, HAPLN1, HELLS, HEPN1, HES4, HES6, HIF1A, HIF3A, HINT1, HLA-DQA1, HLA-DQB1, HMGB2, HMGN2, HNRNPU, HOPX, ICAM1, IGF1, IGFBP2, IGFBP5, IGFBP7, IGSF1, IL1RN, IL32, IL6, IL7R, IMPG2, IRF8, ITGA6, ITGB4, ITSN1, JCHAIN, JUNB, KLRB1, KLRD1, KLRF1, KRT8, LAPTM5, LATS1, LAYN, LCP2, LDHA, LDOC1, LENG8, LGALS3, LGR5, LHX8, LILRB5, LRRC75A, LTB, LTBP4, LUC7L3, LY6H, LYVE1, LYZ, MAFB, MAGEA4, MAL2, MAP1B, MAPK3, MARCKS, MARCKSL1, MCM2, MDM2, MDM4, MELK, MEOX2, MERTK, METRN, MFAP2, MGLL, MGP, MKI67, MLC1, MMACHC, MRC1, MS4A1, MS4A7, MSX1, MT1M, MT1X, MT3, MYC, MYCN, MZB1, N4BP2L2, NAMPT, NAV3, NCAM1, NCAPG, NDRG1, NDRG2, NES, NEUROD1, NFATC4, NHLH1, NKD1, NKG7, NKTR, NLGN3, NME1, NNAT, NOTUM, NOVA1, NPC2, NPM1, NRL, NRN1, NRP1, NSMF, NTM, NUSAP1, OLIG1, OLIG2, OPRD1, OTX2, P2RY12, P2RY14, PBK, PBX4, PCDH9, PCDHGB1, PCDHGB2, PCDHGB5, PCDHGC4, PCLAF, PDCD1, PDGFA, PDGFB, PDLIM3, PGK1, PGRMC1, PIEZO2, PIM2, PIMREG, PKIB, PLIN2, PLPP3, PLXNB1, PMP22, PNISR, POLQ, PPP1R14B, PRAME, PRDX1, PRF1, PROM1, PSAP, PSAT1, PTER, PTGDS, PTTG1, PYGM, RACK1, RAMP1, RARA, RARB, RARG, RARRES2, RELA, RELB, RGCC, RGS1, RHOB, RNASE1, RNF43, ROM1, RSPH1, RSPO2, RTN1, S100A11, S100A12, S100A4, S100A6, S100A8, S100A9, S100P, SELENOP, SERF2, SERINC5, SERPINA3, SERPINE1, SFPQ, SFRP1, SFRP2, SGK1, SIRT2, SIX3, SLC1A3, SLC2A5, SLC34A2, SLC47A2, SLC6A13, SLCO2B1, SNX3, SON, SOX10, SOX2, SPARCL1, SPMIP6, SPON2, STAB1, STAT3, STMN1, STMN2, STMN4, SULF1, SUMO2, SYNC, SYNDIG1, SYNE1, TAFAZZIN, TAL1, TCL1A, TEAD2, TF, TGFA, TGFBI, TIGIT, TIMP1, TK1, TMEM119, TMIGD3, TNFRSF13C, TNFRSF18, TNR, TOP2A, TP53, TPI1, TPX2, TREM1, TREM2, TSC22D1, TUBB2B, TUBB4A, TXNDC5, TXNIP, TYMS, UBA52, UBE2C, UCK2, UGP2, UNC119, UQCRB, VAMP2, VCAN, VIPR2, VSIG4, VWF, WLS, WSB1, XAB2, XCL2, XPO1, XRCC2, YAP1, YBX1, ZGRF1, ZNF852, ZNRF3
Column: 401_2026_3098_MOESM1_ESM.xlsx-RNXDUF_hBrain_480g_gene_list_fi-Ensembl_ID

Paper: PMC13661668
